Paper: PMC2806185
Source: Rummagene, which extracts columns of genes from supplementary tables. Genes are given as human symbols even where the study used another organism, and not in the table's order.

Column: v1.xml-Table_1-Gene
Genes (14): AP3B1, CXCR4, DCLRE1C, ELANE, FERMT3, IL2RG, ITGA2B, ITGB2, LYST, PKLR, PRKDC, RASGRP2, SLC4A1, TUBB1
